Paper: PMC10749962 (part 6 of 7)
Gene lists read by software from the paper's tables and supplementary files (Rummagene). Names were converted to human gene symbols, whatever the organism studied; row order is not kept.

Column: Table_1.xlsx-Table_S4-Unnamed_33
Caption: 1A  from GSE155698 (24). Based on canonical cell markers mentioned in Methods ( **Table S1**)  Click here for additional data file
Genes (1200): SENP7, PMP22, SC5D, SLC2A3, CACNG8, GABPA, DNAJA2, LRP12, PSTPIP2, EVI2B, MORF4L1, SPTLC2, LMO2, ITGB8, KLF6, TCEA1, ACOX1, CYTH1, PIK3CB, RYBP, SEPTIN9, EIF3A, TCERG1, CCDC90B, TNPO3, C1GALT1, SP3, M6PR, ATP6V0D1, PALLD, CWC15, CTC1, EPSTI1, NLK, HLX, CBX7, SLC25A46, MARCHF6, MBNL2, RAP1B, PLPP5, ANAPC5, TSC22D1, ARHGDIA, RO60, GNAQ, TMEM50B, TMEM183A, PPP2R5E, NFE2L2, PLP2, NOC2L, NXF1, DICER1, TOX4, TBC1D9B, NARS1, HOOK3, SREK1, EPN1, MFSD6, CAND1, HDLBP, HMGN1, TMEM258, SUB1, SNX5, TMT1A, EIF2AK3, MAT2B, NOTCH2, AKAP9, TENT2, HYCC2, AUP1, CD82, SP100, UBE2K, RIPK3, IRF3, DOK1, RBM5, IGLL5, ABRACL, PSEN1, PILRB, ZNF326, SERINC3, NPEPL1, NLRP3, ARHGAP1, NDUFA3, GOLGA4, CD44, PRMT2, MAP3K8, XRCC5, RTN4, STK38, RNPS1, DEF6, ZBTB20, RSRP1, PRRC2A, KIAA0040, PABPN1, MAPK14, SH3KBP1, DENR, RBM8A, DNAJC5, ITGB7, CDC42, CFD, CDK6, COPB2, BRD7, PFKP, C6orf62, HEATR5A, SPAG9, WDR26, OS9, IGF1R, ANXA11, SZRD1, GLO1, POLD4, BCL7C, SLC7A8, MSL2, TLR2, TMBIM6, EIF5B, AKAP11, RNASE2, MSH3, KDM5A, LIMD2, PPP4C, ANKRD49, ORAI1, SHFL, WAS, CSNK1A1, CYBC1, OGDH, FRYL, LY6E, S1PR1, MS4A3, SMG1, RFLNB, ZFAND6, SHOC2, AHCYL1, PRR14L, DEDD2, ATP7A, VHL, FBXL5, RFX3, MYO15B, SEMA3C, RNF19A, ACTN1, PNPLA6, PTK2B, ACTR2, PPP1R9B, LYRM1, SIAH2, RP2, ANXA2, MDM4, UBR4, AP2B1, AHCTF1, ZMPSTE24, POFUT4, ZNF267, CBFA2T2, RANBP2, HNRNPH2, MKRN1, TPP1, CTSB, ADAM10, ATF6, NCK2, MKLN1, PIK3C3, SNTB2, DCAF12, MPHOSPH8, TOM1L2, PLCL2, CCNT2, ERCC3, ADPGK, TET2, TESPA1, RBMS1, CASP8, HNRNPH3, TPP2, LTB, DDX24, EPG5, TPST2, UNC13D, EIF4G3, CCZ1, GNA13, UPP1, ANXA1, APAF1, CYTH4, EXOC7, GPBP1, ESYT1, GAB1, TTLL7, METTL9, RIN3, CCDC69, FKBP15, MAN1A1, G3BP1, RSAD2, STAT1, AKNA, DENND11, NEK7, EIF3M, ELL2, GCC2, CCNG2, CKAP4, STX10, PTEN, IK, HADHB, SLC27A3, POLR2L, ESYT2, BLOC1S6, DENND1B, TMEM14B, CHST11, GABARAPL1, SETX, SPCS3, RNMT, PDCD6IP, PRPF40A, KCNK6, FCGR2B, CYLD, PPP6R2, MAGT1, FLNA, ZZEF1, SNX20, BNIP3L, DDX60L, XAB2, PAPSS1, MBNL1, RAB11B, PCNP, SKAP2, CHCHD2, PCBP1, LRP10, SNAP23, DUSP18, GPI, DIDO1, VPS16, NFATC3, CIMAP1B, TYROBP, SGPP1, IRF1, LAT2, RIGI, BST2, ARPC1B, VAMP1, PLXDC2, CD53, BACH2, DDX18, C11orf58, DDX42, LAMTOR4, UBALD2, LDHA, PPM1A, FOSL2, GSE1, TMEM115, RALA, PIM1, UBR1, ATP5MJ, FOXP1, SLC35E1, DAZAP2, IL10RB, KDM5B, FAM110A, ORAI2, RXRA, THSD7A, PPP2R5A, UBE2J2, CHD7, STAG2, GTF3A, CHD3, CASP3, IMPACT, PFN1, CLSTN1, FBXL3, NSD3, PDIA6, METTL5, BUB3, TGFB1, CAMK1D, ARL6IP1, JAZF1, VPS33B, MNDA, ARB2A, ARHGEF1, AHNAK, ERCC5, SLC4A1AP, SMARCD2, TMSB4X, ABHD18, SASS6, RAB5A, RGS18, DPM1, MACO1, IFIT3, USP7, SRSF1, FGFR1OP2, MLF2, TMEM259, UBXN1, ELF4, JADE2, GOSR1, RAB8A, SNRPG, ABL2, COX7C, RETREG3, PCGF5, UBA7, ZMAT2, PHF3, MACROH2A1, TSLIG1, SNRNP200, PTBP3, C1orf56, LENG8, UNC93B1, ANKRD36C, WIPF2, YPEL3, RNF167, TET3, FAM13B, SMARCD1, WDR48, PAFAH1B2, ANAPC1, TXNDC12, RCSD1, PTTG1IP, PPIL2, TOP2B, CCNL2, CMIP, ETNK1, ARHGAP4, ERGIC1, FKBP1A, RBPJ, CDC42EP3, PHF1, AIP, IL7R, CHST15, TMEM126B, WBP1L, TCF4, IST1, EFHD2, CEBPB, PIK3C2A, CORO1A, MCTS1, ALG13, YWHAB, MYADM, KLRG1, CREB3L2, RIF1, BDP1, ATP8B4, FBXO11, RPN2, SSH1, DYNC1I2, UTY, ZNF430, HLA-C, ANAPC7, PPP4R2, KLHL6, CDIPT, IL2RA, TRIM25, CCDC125, PPP1CA, PPP3R1, NIN, AMD1, MIDN, KMT5B, TMEM91, VKORC1, NDUFB1, GGNBP2, BIRC3, CD55, LCP1, ISG15, KIAA0319L, SPAG7, ABHD17A, DNAJB6, TMEM50A, UBE2L3, PRKCB, CITED2, SLC66A3, TYK2, SLC30A5, RGL2, MTERF4, PRKACB, ELF1, TEX30, DNAJC30, ZNF254, MYO9B, ZNF638, MLLT6, STT3B, TSG101, ALOX5AP, CAPN1, LNPEP, P4HA1, XPO6, AZI2, RBM12B, PCMTD1, VCPIP1, AFF4, RAB11FIP1, TBC1D1, ZMAT3, RAB2A, OSBPL3, OSBPL1A, ERBIN, VASP, NPAT, TAOK3, ARHGAP25, CMTM6, PGM2, PCYOX1L, MAP3K5, EEF1D, TMED4, CFLAR, RAC2, SLAIN2, TRPV2, CRK, CD200R1, YEATS2, MPZL3, EMP3, LRSAM1, ZNF496, USP16, HHEX, CACUL1, TNIP1, STK17B, NUP214, CCR2, MYD88, ZBTB7A, UBE2B, RAB27A, RCBTB1, HNRNPA2B1, LAT, SCCPDH, IRF2BP2, LRPAP1, SSR2, ATP6AP2, CASP4, CCNDBP1, ST3GAL1, ADAM17, DOK2, NDUFB4, ZNF708, TOR1AIP1, STX17, VPS41, PGAM1, RHOT1, MIS18BP1, CLINT1, CILK1, CANX, LGALS8, KDELR1, B4GALT1, REPS1, IRF9, ARRDC3, ATG16L2, WDR82, NRROS, WIPI2, EXT1, CEP57, CAP1, UQCRB, ATAD2B, HELZ2, ALDH3B1, CTNNBL1, SAP18, RAB14, ZNF439, ATM, TMC6, MRPL27, YARS1, GMCL1, MED13, CD164, RLIM, ARHGEF2, FLI1, CAPNS1, MAZ, MAEA, CDK12, TAPBP, ETS2, PCBP2, RNASET2, PHF12, ATP5F1E, GTF2IRD2, UQCRC2, RRBP1, IQGAP2, FGFR2, ASL, ZNG1E, SP110, TM9SF3, PSMA1, AGO1, MRFAP1, RNF44, MTF2, CRTC3, AURKAIP1, NAALADL1, ITGA5, RNF115, SNRK, RUNX2, SAMD9L, VPS53, ANKFY1, SRPK1, LEPROT, PPP4R3A, TGFBR1, NCKAP1L, MPRIP, TXNRD1, STX3, CNN2, WBP2, PSME3, TNFSF10, PRKAR2A, HSPA1A, TMEM165, GIGYF2, ATF4, MTURN, TOP1MT, RAD1, CNOT2, MIA2, ARF1, MAFG, UHMK1, HGF, YTHDC1, DHX15, ALOX5, CUL5, PTPRC, CMTM3, OAS2, BRWD1, ACO1, FCER1A, INPP5A, LUC7L, BAG6, EIF2AK2, SSH3, SARAF, TPM4, STING1, RAB11FIP4, LPIN1, VPS37B, NDUFC2, TNRC6A, GSTK1, SECISBP2, FOXO3, VMP1, SMIM7, ATP11B, NOTCH1, SSBP3, TYMP, SP1, ARID2, MAF, ARID1B, GATA2, PLCB2, SNX2, BCL7B, COX17, TUT7, HNRNPUL1, PDS5A, SNX13, ING3, JAK2, FUS, ACAD8, IRAK3, APBB1IP, RASSF3, ATXN7, CTSZ, DNAJC16, VCPKMT, RNF149, MAN2C1, NDUFS3, RHOH, WAC, DOCK10, PPM1K, SERINC5, SERP1, GIT2, GATAD2B, TFDP2, PPP2R5C, TGFBR2, OTUD5, CHD4, ROCK2, PARP10, NHERF1, NUB1, ADAM28, MAPKAPK2, TAF7, IFITM3, RNF168, NASP, RAD23B, SEC61A1, ARAP1, HERC6, MON2, RAC1, NABP1, CIRSR, TBC1D17, GNG5, SLC25A44, ODF2L, CHTOP, SLC2A6, UNKL, BCLAF1, TAGLN2, YTHDF3, TOR1AIP2, TCF20, TEC, TCP1, NT5C3A, SRRT, SERINC1, RHOG, ATF6B, PISD, IFT38, CHD1, IER5, TLE4, SIRT7, APOBEC3A, CREBRF, TLE5, CR1, XBP1, SUPT20H, BSDC1, ADAR, NDRG1, GNB2, TPM3, CSNK2A1, ZNF655, NFIL3, HNRNPF, CLIC1, GRK3, PRNP, ARMH1, SRSF10, TRIM33, CNOT6L, DENND10, KDM1B, SMCHD1, CAPZA2, GSTP1, ELOB, COMMD7, SMARCC1, CLTC, NARF, GCSAML, PPP1R15A, UBE2Z, PCM1, MKNK2, BRK1, RNPEPL1, PPP1CB, SAMD9, TSC22D4, MACF1, HDAC10, RASSF5, PDK1, RALGAPA2, ZNF618, TRIM38, HAPSTR1, VTI1B, ITGB1BP1, STXBP3, ZFC3H1, ERO1B, TAOK1, TENT5C, MED17, EIF4A1, HSBP1, ALS2, BKGD, SLC39A7, CCPG1, PPP1R10, CCAR1, NEMF, PI4KA, KDM7A, MAP3K2, AMY2B, DOCK8, LILRB3, ITCH, USP24, HNRNPC, RSPRY1, FNIP1, KCNE1, PDE3B, OSTM1, MED1, EVL, BAG1, FBXO7, NAA38, TMX4, SPART, SWAP70, LMAN2, SCFD1, WDR74, ANKRD12, LONRF1, NCOR1, TAF1D, NFAT5, DR1, STK11IP, EXOC1, CCND2, UBE2D3, RC3H2, THOC2, TMEM131, MAP2K2, ROMO1, CNR2, KTN1, POLG2, YBX1, AIF1, NDFIP1, MX1, UGP2, ARHGAP30, BTN3A1, TOP1, HLA-B, ARAF, RAB18, SPSB3, NDUFB7, PRDX1, TM6SF1, USP48, DFFA, ZNF451, SYNGR2, KDM6A, MTMR10, KDM5C, TSC22D2, SELENOT, NAA16, TSPAN32, CTBS, EIF1AX, CACNG6, FBXO33, TMEM59, GPSM3, LRRC8A, CD37, IFITM2, CRACR2A, TMEM87A, BNIP2, NSUN6, KLC1, ZNF506, JUNB, CD2BP2, ARL8A, SYTL1, HDAC7, HRH4, UBE2D2, NCOA3, IL32, ZNF580, SIGIRR, PUM1, MGAT5, ERP44, ADARB1, GABARAPL2, RAB3GAP2, RBBP7, SELENOF, HNRNPA3, USP11, GOLGB1, TBXAS1, TNFSF12, CYBA, EFCAB14, PRR14, SRSF5, VPS33A, PACS1, IL6R, VAMP2, CLC, KPNB1, LFNG, ARID3B, OSBPL11, LUC7L3, CNIH4, IFI6, TNPO1, CNOT8, SMAD4, SLC38A10, MLXIP, SOX4, NFE2, TUBB4B, DAPK2, CSF1, HLA-E, SUMO2, GRIPAP1, APOBR, CAPZB, ATP5MF, PSMD4, PRRC2C, CYTIP, AGO2, PDPK1, RALGDS, SH3BP2, ABCC1, ATP6V1E1, KDM3B, ATXN2, NCF1, BASP1, ORC4, GABPB2, CUTA, TTC14, TARBP1, ICAM1, BCAP31, JAK1, SLU7, SEC61B, SRSF9, TMEM245, TRIM22, CGGBP1, NDUFA13, SLC60A2, NOP53, MARCKSL1, THRAP3, SLC10A3, PARP9, CCDC186, TRIR, EIF4A2, PHTF2, CELF1, EMSY, LRCH4, STARD4, FAM32A, CLK4, SASH3, BACH1, HNRNPK, OSGIN2, RHBDD2, MAP7D1, KDM4B, IRGQ, CCR3, RBX1, ZNF280D, CMPK1, NT5C, LRCH3, PIP4K2B, STK25, ANTXR2, GSR, ITGB2, ZEB2, SAMD4B, OAZ1, CCNL1, PPP2CA, PIK3R5, MADD, SMAD7, WDR83OS, BIN2, DESI1, XAF1, RBM3, ZNF148, YY1AP1, SETD1B, GPX1, PARP4, SOAT1, GABARAP, BABAM1, CCNK, OSBPL9, LBR, DYRK1A, ACTB, CHD9, PDLIM5, TMEM179B, RSBN1, TFG, DOCK2, SF1, MX2, CHD6, SHPRH, MYCBP2, IRAK4, INPPL1, JUND, UBE2L6, BCAS2, SNX6, NIBAN1, RASSF2, CDKN2D, NUMA1, FMR1, TMEM154, GPCPD1, GPATCH8, ARRB2, PICALM, VPS36, ATP10D, ABHD5, RBM23, FAM217B, EXOC5, FKBP8, HBS1L, CFL1, TRAF3IP3, TAX1BP1, KLF7, LAPTM5, N4BP2L1, ACAA1, ECPAS, YIPF3, LMO4, MS4A6A, SCNM1, IQSEC1, SUN2, FOXN3, SOCS2, PTGDR2, ARFGAP1, SSU72, RHOF, S100PBP, EZR, MAFK, CCND3, EEF2K, PTP4A2, EBP, N4BP2L2, GOLGA1, PLD3, EMILIN2, XRN1, RNPC3, SMPDL3A, LYPLA1, RAB31, C11orf21, PHF20, USP12, ELAVL1, POLG, ZNF207, RAF1, COX6C, PLK3, SETD2, DDX5, RNF103, CAPRIN1, PPP1R7, PPHLN1, SLFN12, EWSR1, WDR13, POLR2J3, PML, SELENOO, ATP6V0A1, CHPT1, FAM199X, PET100, FHIP2B, GFUS, TRIM52, AP2A2, SMARCA2, LDHB, GTF3C1, MED6, ANKRD11, FEZ2, HMGXB4, VOPP1, RAD21, BMAL1, MOB1A, RBM6, KANSL1, TOB2, RBM26, PAG1, ZNF791, IFI44L, RCHY1, PUM2, PTBP1, CHMP1A, AKAP8L, PCNX3, CHFR, NDUFB2, DDX23, SLC35E3, BRAF, ACSL1, HNRNPL, HLA-A, RSRC1, LRRFIP1, PTGER4, UBC, SLC35D1, GNAI3, SEC14L1, CSF2RB, ACTG1, CAMK2G, CD244, BAZ2B, FLOT2, RASA3, FCGRT, PHKB, GAK, ACAT1, FBXO3, SIN3A, SEC24C, C3AR1

Column: Table_1.xlsx-Table_S4-Unnamed_34
Caption: 1A  from GSE155698 (24). Based on canonical cell markers mentioned in Methods ( **Table S1**)  Click here for additional data file
Genes (154): ATP5ME, CD74, EIF2S2, NFKBIA, RETN, IFITM2, SLC40A1, ISG15, TAF10, TMEM170B, HLA-DQA2, MT2A, TCN2, IER3, EIF2S3, UPP1, C3AR1, NSA2, PPIA, LRRK2, PLAC8, TMSB10, DYSF, ACTR3, KLF10, CES1, YWHAZ, NDRG1, CYP1B1, BCL2A1, TPM3, NAMPT, FGL2, FOLR3, NAA38, RPH3A, PFN1, H1-10, BIRC3, STXBP2, PTBP3, GBP4, ATOX1, IL2RG, PNPLA8, JAK3, PPT1, HP1BP3, ARPC5, CCDC50, ATP13A3, FPR1, HLA-DRB5, HLA-DPA1, ST14, IFI27L2, GYPC, SNX10, PTPRC, H2AC20, LILRA5, FCGR3B, HIF1A, VPS35, STEAP4, NLRP3, GBP5, GPR183, CXCL8, CREB5, PDK4, HLA-DQA1, NBEAL1, TNNT1, MSRB1, IFI30, FCN1, PFKFB3, NAAA, DIAPH2, CHLSN, BZW1, IFITM3, CALHM6, LTA4H, STK17B, S100A8, BASP1, IL1RN, RESF1, HMGN2, MARCKSL1, C5AR1, TOMM7, CRIP1, NAIP, HBEGF, IL1B, VNN2, CR1, TXN, CTSL, AHNAK, FCGR3A, C1orf56, G0S2, TNFAIP3, CDC50A, MAP3K8, GBP1, POLR2L, TIMP1, ADISSP, CD52, PTPN2, POMP, CHCHD5, CDKN1A, VAMP5, GCA, S100A12, EMB, CCL3, ARL4C, ICAM1, DUSP2, AGTPBP1, LITAF, TMPO, DNAJC3, SLAMF7, IGF2R, SCAF11, GTF2F1, CEBPB, PLAUR, PLEC, HBB, ID2, CDV3, PTGS2, FCGR2A, RIOK3, LTB, ACP5, TBCA, DDT, COX6B1, HLA-DPB1, AFF4, SOCS3, SOD2, SMDT1, PLBD1

Column: Table_1.xlsx-Table_S4-Unnamed_35
Caption: 1A  from GSE155698 (24). Based on canonical cell markers mentioned in Methods ( **Table S1**)  Click here for additional data file
Genes (183): CCR2, RAN, SLC7A7, CD68, YPEL3, IFIT3, NLRP1, TMEM176B, CCDC85B, SPTLC2, UBB, IFIT1, PAG1, RASA4, FOSB, KCNAB2, BIN2, GIMAP6, IFI6, CHMP1A, RAB5C, TGFBI, FRAT2, NIFK, FKBP5, EDEM2, DDX60L, APOBEC3A, ANKRD13D, MAFB, MX1, VNN1, NDUFS2, DUSP6, RHOB, TLE4, JDP2, CYBA, IRF5, TUBA1A, PCMT1, NRBF2, ATP5IF1, HLA-A, ZBTB16, THBS1, KPNB1, TENT5A, COMT, MILR1, STING1, NCOR1, TRIB1, LMNA, RBP7, EIF2AK2, HDAC5, SYK, TLR2, GNLY, TALDO1, BTG2, INPP5D, AKT1, RAF1, LYZ, LMF2, BLVRA, LMO2, USP15, DDX3Y, DOCK10, NPTN, E2F4, LAIR1, GIMAP1, POU2F2, IRF7, OAS3, XAF1, TMT1A, CASP4, OAS2, TKT, IFI44, CARD8, CCZ1, BRI3, LAIR2, SNRPD3, ABHD2, AK2, TP53, LGALS2, HSPA8, GPX1, HAGH, CCR1, MYD88, MAP3K3, RRP36, YWHAQ, VMP1, STAT2, SHISA5, TNFSF10, PRKCSH, CTDSP2, ZFP36L1, LY6E, CSF3R, DDX49, CUTA, PRKAG2, HDGF, HLA-F, SAP30, MLLT6, CERS2, PIAS1, OTUB1, EIF3G, DRAM2, CMC1, RABGAP1L, JUNB, TCERG1, PPTC7, SULF2, DUSP22, MSN, TMEM176A, HLA-B, PCSK7, IL1R2, EIF3M, FERMT3, GAPT, DPEP2, LTAP1, ZNF185, ERAP2, BST2, OSBPL5, ARF1, SAP18, BABAM1, CX3CR1, TIAM1, RNPEP, ZNRD2, KLF6, REEP5, GOLGA7, JUND, CMPK2, ZFP36L2, CD14, RCBTB2, HDAC9, HCST, ARPC2, GIMAP7, IFIT2, TPD52L2, POLR2J3, GNAS, BMP2K, MAP2K1, BRD3, GPR65, MRTFA, NUP62, CFD, SURF4, MX2, OAS1, TGFB1, DSE, SIRAL2, CD163, NKG7, IFI44L

Column: Table_1.xlsx-Table_S4-Unnamed_36
Caption: 1A  from GSE155698 (24). Based on canonical cell markers mentioned in Methods ( **Table S1**)  Click here for additional data file
Genes (289): GNLY, GAPT, TLR4, RNF144B, ZNF706, ABCC3, IPO8, ABHD5, CD86, ARF6, STXBP2, AP1S2, AKIRIN2, CLPX, RNMT, C1orf56, TSC22D3, EGR1, CFP, TRA2A, TGFBI, MCL1, ALDH2, LSM5, FOS, FCGR2A, IRS2, CSTA, BTG1, ENTPD1, SDF4, RBBP4, TPT1, PPP1R15A, RHOB, PTPN2, CHRAC1, LRRK2, NAA20, ISG20, NCBP2AS2, FCGR3B, COMMD9, UPP1, HLA-DPB1, IER2, JUNB, NAMPT, CLEC12A, PET100, RFK, MT2A, FOSL2, APIP, ZFAND5, SEC61B, ZFP36L2, NME3, NBEAL1, SMNDC1, CD302, MRPL33, IL1B, LYAR, GLUL, C1QB, C1orf162, GOLIM4, ARGLU1, POLR2L, MRPL43, DNPH1, HNRNPA1, HIGD2A, GTF2F1, GPRIN3, RETN, S100A9, DDIT4, SF3B6, LILRA5, IL10RA, RNF145, ETS2, SLC31A2, EEF2, LILRA2, CDC50A, SF3A1, MKRN1, FKBP5, CCNH, IFRD1, FPR2, PPIA, TOMM7, LYZ, FPR1, CAMTA1, HLA-DQA2, CD74, CD52, STK17B, MIS18BP1, PPT1, CALHM6, COX7C, CDC42SE1, TBC1D9, ST3GAL1, HLA-DQA1, HPRT1, PDK4, POLD4, ARL4A, G0S2, IL2RG, TIMP1, GRHPR, BIRC3, COX6B1, CPVL, VNN2, HNRNPDL, ADISSP, CD63, CREG1, HMGB2, ZFP36L1, HERPUD1, NOP53, MTMR11, FAM78A, CNIH4, IFITM2, SRA1, TMEM165, S100A11, SEC14L1, DPYD, HBB, HMGN2, VAMP8, PER1, VSTM1, NLRP3, CRIP1, STAC3, USF1, JAML, HMGN3, ATP5ME, JAK3, NFKBIA, MZT2A, RB1, WDFY1, TSC22D4, SNRPF, LY86, SCLT1, CCZ1B, HEBP2, MIER1, SNRPD2, NCF1, MT1E, SPINT2, NCF4, HLA-DPA1, FOSB, VCAN, TRAPPC1, FUNDC2, MFSD1, NIN, HMGN1, TMSB10, PABPC4, NFE2L2, CPEB4, ARF4, LILRA3, VAPA, C1QA, VNN1, SERPINB6, FBP1, SAP30, CTNNB1, TSPO, NHLRC3, LSM6, MNDA, ARHGAP9, SRSF3, STMP1, ERP29, TMEM256, CHP1, NPM1, CXCR4, IRAK3, SAMSN1, MGAT1, ZBED11, TXNIP, SMDT1, ITM2B, SMS, BCL2A1, BST1, RABIF, ARID5B, CHCHD7, R3HDM2, TMEM170B, ASGR1, SNRPC, SNRNP27, RPH3A, TRA2B, NPC2, HLA-DRA, PLAAT4, SRGN, LILRB4, LITAF, TTC19, QDPR, ARID4A, PTPRE, FCGRT, ERGIC3, ZFP36, ADM, MXD1, ARL4C, FCN1, ZBTB16, SELENOK, VAMP5, AQP9, SMCO4, LRMDA, JPT1, CD36, NCF2, PCNP, KCNJ2, TYROBP, ANAPC11, PELI1, ATP5MF, PNRC1, COX16, SMAP2, RNF149, C1orf52, PLAC8, NSA2, TOR2A, CD55, A1BG, CAPG, DUSP1, MS4A6A, PFDN5, NAIP, HSD17B11, HIF1A, TAGLN2, S100A8, TMEM50B, SCGB3A1, ANXA1, BASP1, MSR1, CEBPD, CST3, RGS2, IFI30, FGL2, POLR2K, PFKFB3, TNFAIP3, CPT1A, SEC62, POLR1D

Column: Table_1.xlsx-Table_S4-Unnamed_37
Caption: 1A  from GSE155698 (24). Based on canonical cell markers mentioned in Methods ( **Table S1**)  Click here for additional data file
Genes (525): LGALS8, SLC19A1, LARP1, DSE, TCF7L2, RIOK3, SLFN5, ISG15, SIRAL2, LY6E, ASAP1, INTS15, RILPL2, VASP, RREB1, FYB1, JAZF1, RICTOR, CALHM2, ATL3, SH2D3C, CNOT2, LMO4, MAZ, DLD, BID, SUN2, CDKN2AIP, MROH6, PDCD2, CD68, ZNRF2, MRPL57, RNF19A, CORO2A, SLC39A1, BCL6, FGR, MTHFD2L, NEMF, TBL1XR1, IER5, SMC3, MAP7D1, PISD, CD44, RAP1GAP2, HSPH1, MYD88, UBE2L6, GAA, TENT5A, C6orf120, GGA1, PIK3AP1, RBMX, CCT5, ABCE1, ITGB1BP1, TNFRSF1B, CYB5R3, SH2D1B, TMT1A, ESF1, APEX1, NFKBIZ, U2AF2, CCDC12, ITGB1, M6PR, DDX17, ZNFX1, NAPRT, RMC1, GUCY1A1, OAS3, BAZ1A, SNX2, KLF4, ERAP1, IFIT2, ATP5F1B, TIMP2, TRIOBP, SLC12A7, NR1D1, DUSP7, MAPK1, CNN2, PLXNB2, GLO1, VPS51, CORO1A, PLEKHB2, ACTN4, EIF3A, CHMP3, ATP6V1C1, STAT1, TMEM9B, PTP4A2, MFN2, SF1, HRH2, ZBTB7A, AKT1, PRR5L, STK10, CD180, LCP2, MLLT6, PPID, ACTR2, G3BP1, CKB, PWWP2B, ARFGAP2, ATP2B1, KIF3B, RRP7A, SRSF10, CSF1R, EPSTI1, TGOLN2, NBPF9, POMGNT1, MIDN, NPEPPS, IL10RB, HLA-A, ALDH16A1, CNDP2, RBM6, IVD, CALM1, CUL3, PLAGL2, STIM2, PACS1, TNFSF10, DDX49, GNB2, LFNG, PPP6C, KIAA2013, HSP90AB1, SOWAHD, B3GALT4, CASP3, AMPD2, SNAPC2, CTSL, ARID3A, AKAP10, SLC16A3, VMA21, TGFB1, RAC2, KCMF1, MACF1, PRMT2IP, PKN1, RP2, TRIM8, IL3RA, CCDC88C, ZBTB4, STX4, LILRB1, RAB8A, GMEB1, SH3BP1, EZH1, SNRPD1, UBE2J1, PGAM1, MCTP1, BRI3, CALM3, JUP, OSGIN1, L1TD1, IFIT3, PPP1R12A, PRKCD, RNF213, BST2, HDAC9, GUCY1B1, MAST3, TCIRG1, RGS12, FBRSL1, ARHGAP27, ABHD3, IFI44L, CMPK2, EPG5, IFIT1, NID1, RIC8A, FNIP2, NSD3, PSMB1, RNPEPL1, SLC27A3, IFI44, PFKL, MDH1, PTPN6, METTL13, TMEM14C, CRCP, MBD2, CGGBP1, CDKN2D, ILK, STAT2, DTNBP1, GOLGA4, SCPEP1, EIF3G, MPHOSPH8, LPGAT1, PRKCB, GON4L, FRAT2, SEL1L3, TLE4, ELOC, GSK3A, PBDC1, ATP5F1D, CDC40, CASP1, SNF8, EIF2AK2, MRPL9, REEP5, ARAP1, PSMC4, SLC1A5, GSR, IFI6, RUNX3, MRFAP1, LRRFIP1, KNDC1, ST6GAL1, HES4, CACYBP, POFUT1, TRAF3IP3, ATP6V0B, NCOR1, LMO2, AP2A1, UBE2N, MAP2K2, LRRC25, CTSZ, RSAD2, LUC7L3, IFI35, DDX60L, HLA-DRB5, OARD1, LSM4, PRMT2, PHAX, ARHGEF18, RHOG, ARPC2, CFD, BLVRA, GNAS, RPE, LMAN2, B3GNT8, SGPL1, ITGAL, CORO7, CLIP1, SAMHD1, NME4, ACTG1, NBPF10, MX1, MARCKSL1, NAA10, RNPEP, CERT1, YTHDF1, MOV10, ZNF217, IREB2, MYO1F, KANSL2, PIK3IP1, KLHL36, ARHGDIA, POU2F2, JAK1, GNAI2, DNAJC21, RGS19, AHSA1, PSMD4, MED13L, POLR1H, SIGLEC10, AIP, BLCAP, OAS1, FAM110A, INPP5D, ATP1A1, STX12, HSPA1A, PRRC2C, HSP90AA1, PAK1, IRAG1, MTERF4, POLR2J3, PGK1, DUSP6, DOK3, RAD23A, CYTH1, GPAT4, AFTPH, WDR11, RTCB, DPEP2, KDM2A, PSMD14, ATXN3, MTPN, DHX9, HLA-E, KLF12, TSPAN14, GCH1, CCZ1, TYMP, ATP13A2, PLCB2, FGFRL1, UBE2W, RBMS1, MED10, CD81, NOP58, POLK, RIN1, NHERF1, LYST, CRELD2, AKAP11, KIAA0930, PLBD1, ZDHHC1, CHST2, CERK, DCXR, ING2, SIRT7, ARHGEF1, CAP1, TUBA1B, CSK, TCP1, TUBA1A, EHD1, OAS2, CARD9, CEBPA, HCK, ANXA4, RRP36, TNF, KPNB1, GLA, CORO1B, DNASE2, RDH11, PIGX, SIRT2, YWHAB, VPS53, ZMYND8, ABR, PPP1R18, CD79B, SMCHD1, ZNF148, PPP4C, RYBP, MX2, TMEM123, ARL8A, NCOR2, CX3CR1, TMC6, PPM1N, PDLIM5, SCFD1, GRK3, PCSK7, STX16, DYRK2, PITPNC1, LAIR1, PHF5A, LGALS1, SNX1, NKG7, TECPR1, ELMO2, ARRB1, CCDC57, ADGRE2, THEMIS2, DDX60, XAF1, C6orf89, C1GALT1C1, ADA, TMEM230, RRP12, GTPBP1, IRF7, ARID1A, CYTH4, GALNT10, TOR1AIP1, PSMC2, PRR5, HM13, STK32C, TANK, SPN, S100Z, SLC2A6, RASGRP4, SFT2D2, CAPN2, SPEN, LYN, WSB1, CAMK1, CPPED1, ITSN2, DUSP5, HSPA8, SLC12A9, GMFG, SLC1A4, STYX, LAIR2, RIDA, OASL, CDYL2, PRKACA, ABI3, SH3BP2, RHOC, SCAND1, REEP3, GBP1, DBNL, COG7, KMT5B, ABRACL, SP1, COA5, OGDH, ARID4B, ADGRE1, DNAJC7, TOLLIP, C9orf78, IFT57, CCNC, PSMB4, ADAP2, SWAP70, GATAD2A, HCST, LYPD2, ARHGAP1, RBM38, SNX20, DARS1, USP8, IRF1, CDC42EP3, NBPF15, TRAPPC10, YY1, RNF19B, TXNDC12, HEXD, TMEM126A, RAB29, METTL9, FDX1, GRK6, HCAR3, SLC7A7, NSD1, TMED8, BAG4, NOTCH2, PTK2B, AKAP17A, EHBP1L1, DENND5A, CELF1, KLF13, DEDD2, ZNG1A, PAG1, BOD1L1

Column: Table_1.xlsx-Table_S4-Unnamed_38
Caption: 1A  from GSE155698 (24). Based on canonical cell markers mentioned in Methods ( **Table S1**)  Click here for additional data file
Genes (224): EAPP, GLRX5, UCP2, NACA, EIF3B, PPM1K, ZBED11, GUK1, BIN2, ANXA2R, ZNF90, NBEAL1, BTN3A2, UQCRQ, SNRPB2, PSAP, NDUFB9, DYNLRB1, BIRC3, DNAJC19, CAPZA1, CYBA, XRCC6, EID1, UGP2, MRPL57, TBL1XR1, TAX1BP1, NCOA4, MICOS13, MRPL33, MIF, COX7C, NDUFA3, ELOC, RNASEH2B, EEF2, TRADD, LMAN2, SEC61G, TSTD1, NDUFS7, NPC2, RAP1A, APRT, NDFIP1, ATP6V0E1, DDOST, C1orf56, HMGN3, NSMCE3, ATP6V1G1, PITHD1, YBX3, PPP1CC, IRF2BP2, LITAF, COXFA4, IL16, ARLN, PFDN5, SERF2, PCMTD1, SERP1, TYROBP, SDCBP, COX4I1, VCP, COX6B1, NDUFAF8, SCP2, ATP5MC2, SLC25A39, FKBP5, SSR1, SCML4, ARL6IP4, SUMF2, NDUFAB1, TIMM13, FLT3LG, NDUFB3, GPR155, TIMM8B, SNRPD2, SUMO1, TRAM1, PDIA3, LSM3, SBDS, USP1, ATP5PO, CCDC88C, ANAPC11, ETFB, GYPC, COX5B, RBM3, PSME1, H2AJ, PIP4K2A, HDDC2, EEF1G, MRPS21, HADHA, FAM174C, CD74, NDUFC1, SMARCE1, HBB, TOMM7, RTRAF, ID2, NDUFAF3, DAZAP2, ACADVL, DDIT4, PA2G4, SPINT2, PLEKHJ1, MRPL23, PTEN, BRK1, HNRNPA1, TMED2, IGBP1, IFI16, NAP1L1, TXNIP, LSM6, ATP5F1E, CNIH1, NHP2, COX7A2L, IMP3, C11orf58, ACIN1, BIN1, SRSF5, EIF3E, NUBP2, RACK1, NPM1, NDUFB1, C1QBP, TMEM165, NSA2, GNB2, RPA2, TSC22D3, CD96, MDH2, LYZ, TMSB10, VPS35, SNRPD3, JADE2, EEF1A1, LDHB, SSR3, NDUFA11, WAC, MRPS26, RANBP1, TBCA, WTAP, EIF3H, EIF3F, PFN1, WBP11, CREBBP, PRR4, BSG, NDUFB7, CHMP1B, SMDT1, PTPN2, ZNHIT3, YWHAQ, SH3BGRL, RNF125, CALM2, TMEM50A, CMPK1, SELENOM, SNX3, EVI2B, WASF2, EIF3I, COX6C, UQCRB, REXO2, VPS36, TMED9, MCUB, LSM4, FXYD5, METTL9, PARK7, R3HDM2, ATP5ME, PPDPF, GPX4, RSL1D1, UPP1, XBP1, SOD1, MPG, CNPY3, PRELID1, BLOC1S2, SLTM, KRTCAP2, EIF2A, CLPP, VDAC3, EEF1D, CUTA, NCBP2, PPIG, UBA52, RAB5IF, BBLN, TCP1

Column: Table_1.xlsx-Table_S4-Unnamed_39
Caption: 1A  from GSE155698 (24). Based on canonical cell markers mentioned in Methods ( **Table S1**)  Click here for additional data file
Genes (1213): UBL5, YJU2B, MBOAT7, GCC2, SRSF4, ECHDC1, PSTPIP1, MITD1, H4C3, ISG15, ATP2B1, NUFIP2, POLR2J3, ETS1, HELZ, RBM5, DDX50, CST7, BLOC1S1, HERPUD1, CSF3R, ZFC3H1, TBC1D10C, STAG1, FAM13B, TLK1, RHOA, CYFIP2, SPG7, NLRP1, CANX, ATP2B4, INPP5D, DUSP2, N4BP1, PIN1, SUPT20H, HLA-E, EFHD2, RGS10, TRIP12, TMED4, RBM33, MLLT6, MPHOSPH10, GIMAP5, DNAJA1, CTDSP1, IL17RA, MPP7, RAB14, XAF1, NEMF, NUCLEOLIN, TNK2, TMOD3, VPS13A, CAMLG, SREK1, ARPC5L, KRAS, LRCH4, ANXA2, WIPF1, BZW2, PRMT2, EPC1, CDV3, YTHDC1, MAP4K4, TWF2, PHACTR4, LRRFIP1, CIB1, CCNDBP1, M6PR, GNAS, DNMT1, PTPN7, TPR, TUG1, PHF1, TAF1, PGP, HNRNPU, ERP29, CASP8, JAK3, KMT2E, PPP1R10, PRKCH, ACAP2, UBAC2, CHD1, GIMAP7, BAZ1B, SELENOT, CDK12, SECISBP2, PLGRKT, MRPS31, CENPC, SMG6, CBX3, TSHZ2, STK17B, EIF4EBP2, ARHGAP15, STAG2, REEP5, STAT2, IDS, TASOR2, MCL1, IAH1, HSPA1A, CPSF6, RAC2, JAML, GNPTAB, RTF2, SYNRG, S100A10, NCOA3, PNN, NAAA, CCND2, GRB2, FKBP2, ACTG1, PPIB, HERC4, GIGYF1, MORC3, PAXX, SRI, PSMC6, DDX46, MDM4, PDE7A, TNRC6B, CLK1, NDUFS6, CLTA, SPN, RCAN3, ANKRD36C, RASA3, SMAD2, VPS51, COMMD2, NFATC3, SMARCA5, MECP2, SUMO2, ANKRD12, MORF4L2, EVL, HSF1, BIRC6, ZNHIT1, ANXA6, GPBP1, UBA2, ATP6V0B, LCP2, KLHL24, TTC19, PHF3, WSB1, LDLRAP1, NBPF10, SUGT1, PSMC1, TXN, EIF1, HNRNPH1, SRSF3, BCAP31, MRPL11, SH3BGRL3, IL10RA, HDAC1, CD46, RIOK3, EIF3G, CALM1, TSG101, TATDN1, UFC1, OXLD1, ERCC5, RAD23A, NAP1L4, MX1, SHFL, SMG1, SNRPB, SRSF2, RSBN1, MICU2, PRKCSH, RPAP2, ZBTB44, ZC3H11A, SERINC5, DNAJB6, RFXANK, KDM6B, CNDP2, ARPC2, SAMD3, SHARPIN, MRPL20, USP48, LONP2, SRM, DDX17, COX8A, UBE2Q2, GNLY, SMAP2, VAPA, CEP85L, IQGAP2, NAA20, SIVA1, ATP5F1A, SMAP1, NDUFV1, CCDC59, SYNE1, NAA38, XRCC5, UQCRFS1, FTL, STK4, ARID1B, RASGRP1, SF3B1, RSRP1, ATP5PF, IRF3, AP1S2, DNAJB14, SH3YL1, MYDGF, RNF19A, HCST, IARS1, PCED1B, CTDSP2, EIF2S2, RASGRP2, KDM2A, ZBTB1, THRAP3, TMX4, PPP2R5E, AKAP13, SLC25A37, ITGB7, USP34, NRDC, KHDRBS1, DNAJB1, POLR1D, WNK1, NOP10, FOXO1, POLR3GL, HDAC7, STK10, BAX, TAGLN2, LSM12, CLIC1, IFI6, RGL4, SRRM2, PCSK7, XRN1, LTB, CD247, NSUN6, KPNB1, BRMS1, CASP1, CD84, KIF5B, PCNP, CLDND1, NOL11, PTPN6, G3BP1, BANF1, OGA, RGS14, ROCK1, PLEC, PFDN2, ITPKB, CKLF, CHD9, OGDH, MYL12B, MAL, OGT, PIK3IP1, AP2M1, IL2RG, DOCK2, LRBA, BTG1, MYO1G, RICTOR, SCAF11, ANXA11, NIPBL, ARL4C, GLRX, GOLGA8A, PHC3, CLNS1A, HNRNPA2B1, PSMB9, RCSD1, GABARAPL2, MOB1A, ANO9, ADPGK, MIER1, ANAPC5, RBM4, GPRIN3, RNF115, ZAP70, POLR1H, EXOSC8, TIMP1, NENF, CREBZF, TRMT112, TRAF5, PHIP, CUL5, CCDC12, PARP10, LMF2, LENG8, EP300, SSR4, KTN1, RBM8A, SETX, ZNF506, MGMT, JUN, TCF7, ZBTB7A, S100A8, DKC1, FOXP1, LGALS1, NECAP2, COA4, BCL11B, CD3D, CDC42, ZEB1, BROX, GNAI2, STUB1, DIDO1, MESD, GADD45B, COX11, KDM5A, ACTR10, LBH, TSC22D4, NT5C, PTBP1, CGGBP1, TBC1D4, TAF15, ZNF326, GTF2I, ZRANB2, PPP1R18, DOCK8, HAX1, SETD2, FKBP3, LSP1, PAG1, TRIM22, SAMD4B, NKG7, COX5A, KLF13, ARHGDIB, RSBN1L, YME1L1, INO80D, ITGB2, UBXN4, SSNA1, SAFB, RBM23, SDHA, EPM2AIP1, FOS, MRPS34, ERAP2, UBC, ATXN2L, SMCHD1, COPS6, GNL3, ADRM1, SP3, TERF2IP, PDHB, RHEB, ANP32A, GAPDH, PMF1, POLR2A, RAB21, PGGHG, SAT2, SIGIRR, MACROH2A1, YY1, ABHD17A, GIMAP1, TSNAX, SETD5, DDX39B, FMC1-LUC7L2, NUP210, MRPS16, TOX4, CDC42SE2, WDR33, ZMYM2, PKM, CHMP7, ABCF1, AGGF1, PKN1, CCT7, GIMAP2, PPP4R3A, PRP4K, NLRC5, SUPT5H, CEMIP2, RESF1, PRPF38B, SPCS3, SEMA4D, UBR2, CD81, CELF1, PFDN1, DGUOK, ELK4, THEM4, GSTK1, KHSRP, ARB2A, APOBEC3G, TLN1, NME3, CBX7, TENT2, EIF5, LAT, CCT3, GRK2, CORO7, TES, XIAP, CHMP4A, HECTD1, MAGOH, HNRNPC, VDAC1, ARHGEF1, CCDC14, RPAP3, COMMD3, ZC3H4, SENP6, IRF2, CD47, COPB1, RBM38, STT3B, STAU1, UBTF, ITSN2, VPS13C, SS18L2, RBPJ, RASSF1, PLP2, NUCB2, GZMA, HNRNPA0, DEGS1, PDCD7, HLA-B, PRRC2C, RNPEPL1, EMC6, SBNO1, MAN2C1, SYNCRIP, BCL2, PRR13, PDS5A, PSMD4, CNOT2, EIF4A3, ZFP36, NUP50, NFE2L2, CMTM6, PHKB, BRWD1, STAT1, RGS19, TRIP11, TRIM44, HNRNPDL, NHLRC3, GSPT1, C12orf75, CARD8, YWHAZ, MATR3, EHBP1L1, CFLAR, S100A11, DCK, ZNF394, HDGF, COPS5, NFKB1, SNX6, EZR, KLRB1, CNTRL, ATXN1, ARPC1B, DOCK11, SFPQ, HSP90AA1, ERBIN, CAMK4, PPP1CA, RHOT2, DNAJA2, RB1CC1, AKAP17A, PCF11, FAM120A, TECPR1, MAPK1, TMEM238, NUCB1, PRPF8, ANKRD11, PNISR, ODC1, IL7R, BZW1, SELENOS, KCNAB2, SLC39A10, LARP7, PFDN4, USP22, DHX36, SPTAN1, SUZ12, RRP7A, RBBP4, MDH1, UBR5, FMNL1, SIT1, UPF2, UNC50, GON4L, USF2, NAMPT, RAB11A, CARS2, PPP4R3B, XPO6, ZNF207, MRPS7, SLFN5, ZNG1E, RIPOR2, CDK11A, ATRX, KLF3, TNFAIP8, CCZ1, BTF3L4, RAN, TXK, ARHGEF2, B4GALT1, NUDC, NFKBIZ, TM9SF3, SUCLG1, RER1, ARFGEF1, TCIRG1, SAP18, SRSF11, CACYBP, SESN3, PURA, NHERF1, CLTC, OXA1L, SAMHD1, STAT3, LNPEP, GBP4, YPEL5, TXNDC12, DOK2, NDUFA10, TGFB1, LEPROT, MYL6, UBE2I, CREB1, TECR, OPTN, PSMD2, JOSD1, PRKCA, JAK1, TMEM160, FBXO7, MTERF4, PRPF40A, SEC11C, CAP1, SYTL1, USP3, NDUFB6, NABP1, ZNF638, ADI1, NDUFA5, STXBP2, THUMPD1, CAST, HLA-DPB1, STK24, PAIP2, NIN, SMC3, RAB5C, KAT6B, TBCB, PRDX6, JUNB, SLC35E2B, FAM133B, HTATSF1, DDX42, TAP1, PRRC2B, ZSCAN18, FAM32A, RETREG2, HSP90AB1, OTUD5, CLEC2B, SF3B5, SUB1, SMIM19, SFXN1, IL6ST, TPI1, UBL3, PPP1R35, TRIM38, GGNBP2, ERGIC3, LASP1, ALOX5AP, MYCBP2, ENO1, RPRD2, HCLS1, ASXL1, TESPA1, PWP1, CDK5RAP3, ITFG2, CNOT8, CPNE1, PTPRC, NDUFS3, RAB18, STMN3, ARL5A, ARHGAP9, SPOCK2, RAB11B, HSPA8, ZNF302, RHOF, MON2, CCT6A, HAT1, PRDM2, ZMAT2, TTC3, DDHD1, MAP3K1, BCL9L, EIF2AK2, STX10, LTBP3, CD3E, AIP, ZNF431, CCDC88B, N4BP2L2, COA1, CORO1B, KRT10, AURKAIP1, SDCCAG8, RHOG, ATM, ZNF24, RWDD1, IL6R, H3-3B, RSF1, RPAIN, RBM17, ZBTB20, TTC14, CIAO2B, PUM2, UTRN, ATP5IF1, LYSMD2, DECR1, FYB1, APH1A, EIF3L, BTG2, JADE1, CNPY2, VAMP2, PUM1, DNPEP, HSD17B10, APPL1, CCT8, SNRNP200, ACTN4, LY6E, MBNL1, SON, TSSC4, SCAMP2, PPP2R5C, SF1, ARGLU1, FOXN3, GNPAT, PDCD6, PPP4C, IFT25, DPP7, TUBA1B, DDX24, RNF149, GBP2, ADAR, RNF166, UBE2G2, ARID4A, VMA22, CD27, CCDC85B, TRABD2A, GLYR1, SUSD3, EIF3J, PARP14, ICAM3, SMC5, VIM, ASH1L, IKZF1, LBR, BLTP1, BDP1, PBRM1, ILF3, PPP1R14B, ZBTB38, RGCC, MAP4, CNOT4, DDX5, ZFP36L1, ALG13, ZNF493, RNASET2, MRPS18C, CASP2, SFT2D1, ZNF75A, MBTPS1, RNF181, RABAC1, CDC14A, RAB7A, HBP1, CSTB, ISCU, FAM204A, CD164, TMEM63A, TNFSF10, URI1, RBBP7, YWHAB, COX20, EIF4B, MAF, XPO1, IQGAP1, TTC39C, NKTR, LETMD1, PAPOLA, ETV6, USP9X, DDX6, PLAAT4, CD82, VIRMA, UBE2H, MTF2, MSN, MAZ, CNN2, RORA, NDUFB2, APOL3, FXR1, SVIP, LCK, GLUL, MXD4, CALM3, DYNC1H1, KANSL1, CSNK2B, SLA, PDIA6, CYTH4, PSMA7, RAB2A, HADHB, GPATCH8, SNRNP70, SAMSN1, MAP1LC3B, RBM26, JUND, IFT38, NR3C1, LAMP1, HLA-C, SSU72, RNH1, NUCKS1, DUS1L, KAT6A, SRGN, PDAP1, PRKAR1A, LCP1, NCOR1, IL32, UBE2D3, CD44, PLCB2, SNW1, TACC1, ARID4B, TBCC, SQSTM1, TYMP, PSME2, DR1, GRSF1, STK17A, EIF3A, EIF4A1, PTK2B, BCL7B, CORO1A, TMCO1, RAB8A, MACF1, WASHC4, PDCD5, S100A4, TNFRSF14, AHNAK, KDELR1, POMP, SYPL1, SELENOH, ACTN1, RAC1, SYAP1, IFITM1, CCL5, DCTN3, NAE1, HNRNPR, RBM43, PTBP3, WWP1, SAMD9, PRKDC, TSPYL2, GIMAP4, CIRSR, ZNF160, NMT2, ATP5F1D, PARP1, CIRBP, SAMD9L, HERC2, ARHGAP4, LUC7L3, TLE5, RNF167, TMEM87A, ARAP2, SPOP, CCNL1, ATP11B, SLIRP, STK38, DDT, SLK, HLA-A, KDM5C, RBM28, BAZ2A, NUDT3, TMEM248, MRPS18B, CEBPZ, DNAJC15, PDCD10, AQP3, FKBP11, MAP2K2, TNRC6C, SMARCC2, VSIR, TRAPPC10, SLC38A2, CYP20A1, ARHGAP5, RBMS1, FAM177A1, MRFAP1, GBP5, CHST12, SKAP1, UBE2L6, IRF9, CHD6, MTCH1, FLI1, ADH5, TRAF3IP3, VBP1, SRP54, RBM39, CYTH1, TAOK3, KPNA4, NSD1, VOPP1, FDFT1, STX16, ENSA, DPY30, HLA-F, ESCO1, TRA2B, KLF2, USP15, ORMDL1, TMBIM6, MRPL52, PLEKHA1, GSDMD, EIF3M, LPIN1, PCM1, GNAI3, CEP350, NIPAL3, ITGB1, LGALS8, COPA, CDC25B, POLD4, FYN, ATP8B2, ATXN7, IFI27L2, FUS, SH3KBP1, SMARCA2, SSB, CUL3, BRD4, DIAPH1, FAM107B, PILRB, C19orf25, TRAPPC2, H1-10, LRRC58, TLE4, HP1BP3, SRSF10, CD2, PDLIM2, RPN2, MAP3K2, XPC, RBIS, BRD2, DBNL, HNRNPH3, NMRK1, MBP, TMPO, BST2, FGD3, DNAJB12, SUGP2, CHORDC1, DYNLL1, TMEM259, CALR, RNF216, ARHGDIA, TCF25, HERC1, SMIM11, ACAP1, CDKN1B, MPRIP, VMP1, DEK, UBALD2, AAK1, TUT4, HNRNPK, MPHOSPH8, PIM3, MRPL3, MTLN, REL, AGO2, ANKRD13D, MAT2A, NDUFA1, ADNP, HMOX2, CCR7, CELF2, STAT5B, TRAPPC1, CCAR1, RBM25, CD63, PUF60, PJA2, TMC8, MAT2B, UBE2D2, GATD3, PACS1, LPIN2, RAB10, CYLD, ZYG11B, MYH9, PPM1B, IER2, AP3S1, FNBP1, SEC11A, BSDC1, ZNF292, CTDSPL2, BCLAF1, BPTF, MARK3, RANBP2, CEP57, NR1D2, BTN3A1, PSMB7, EIF5A, BRD7, TFDP2, ARHGEF3, IRF1, CHD2, SP110, SUN2, LDHA, HSPD1, AP2A1, TRIM28, SRSF6, ZNF721, PCNX1, DOCK10, CD99, ABCA7, SFI1, ANKRD44, RBBP6, CWF19L2, COX19, TLK2, GOLGA4, TRABD, SET, LAPTM5, ANKRD36, POU2F2, CD69, NCK2, APBB1IP, ZNF655, ISG20, PSMD12, ATP5PD, ATP2A3, NSMCE4A, SPG11, EIF1B, ZNF101, LAMTOR1, ARID1A, NRBP1, RNF213, UBQLN2, DENR, PHF20, CAND1, MLLT3, LIMS1, FDX1, CAPZA2, ESF1, AHCYL1, TNFRSF1B, TRAT1, SEC62, CTSW, COX6A1, SP100, DRAP1, RHOH, SAT1, MSL3, TMEM106B, CRBN, SENP7, FAM117A, TNFRSF25, SAFB2, DDX3X, BOD1L1
